Gene lists read by software from the paper's tables and supplementary files (Rummagene). Names were converted to human gene symbols, whatever the organism studied; row order is not kept.

Genes (38): SLC25A34, CELA2A, PLEKHM2, SDHB, CLCNKB, CLCNKA, RCC2, TMEM82, DNAJC16, ARHGEF19, PADI2, FHAD1, FAM131C, PADI3, HSPB7, SPEN, NECAP2, CELA2B, EPHA2, CPLANE2, CTRC, SPATA21, MFAP2, FBLIM1, UQCRHL, DDI2, ZBTB17, ARHGEF10L, PADI1, PADI4, TMEM51, ATP13A2, KAZN, ACTL8, CASP9, PADI6, AGMAT, EFHD2
Column: MOL2-12-724-s005.xlsx-Sheet1-Unnamed_31

Genes (18): TMEM82, HSPB7, DDI2, FBLIM1, CTRC, CELA2B, DNAJC16, FHAD1, TMEM51, ZBTB17, SPEN, EFHD2, FAM131C, CELA2A, CASP9, SLC25A34, AGMAT, UQCRHL
Column: MOL2-12-724-s005.xlsx-Sheet1-Unnamed_32

Genes (17): UQCRHL, HSPB7, EFHD2, TMEM82, DNAJC16, CASP9, FHAD1, DDI2, FAM131C, FBLIM1, CELA2A, ZBTB17, TMEM51, CELA2B, SPEN, SLC25A34, CTRC
Column: MOL2-12-724-s005.xlsx-Sheet1-Unnamed_33

Genes (27): HSPB7, SPEN, CLCNKB, CLCNKA, SLC2A5, ARHGEF19, SLC25A33, PIK3CD, FBLIM1, FAM131C, H6PD, DDI2, FBXO42, SPSB1, UQCRHL, ZBTB17, CPLANE2, TMEM82, EPHA2, GPR157, ENO1, SLC2A7, TMEM201, CA6, SLC25A34, RERE, PLEKHM2
Column: MOL2-12-724-s005.xlsx-Sheet1-Unnamed_35

Genes (59): C1orf174, PRAMEF10, FBLIM1, UQCRHL, TMEM51, PRAMEF4, PRAMEF12, SLC25A34, PRDM16, TMEM82, DFFB, PRAMEF8, CELA2B, MEGF6, PRAMEF17, AKR7L, CLCNKA, PRAMEF14, DDI2, CTRC, CAPZB, UBR4, PRAMEF7, PLEKHM2, PRAMEF15, ZBTB17, PRAMEF20, TPRG1L, SLC66A1, TP73, CELA2A, PRAMEF2, PRAMEF13, HSPB7, PRAMEF6, FHAD1, PRAMEF9, CASP9, CFAP107, EMC1, PRAMEF18, PRAMEF11, ARHGEF16, AKR7A3, WRAP73, SPEN, MRTO4, PRAMEF1, CLCNKB, ARHGEF19, EPHA2, PRAMEF22, AKR7A2, CPLANE2, HNRNPCL1, EFHD2, FAM131C, PRAMEF5, DNAJC16
Column: MOL2-12-724-s005.xlsx-Sheet1-Unnamed_36

Genes (15): FBLIM1, FAM131C, SLC25A34, DDI2, SPEN, ZBTB17, UQCRHL, EPHA2, TMEM82, CLCNKA, CLCNKB, ARHGEF19, HSPB7, PLEKHM2, CPLANE2
Column: MOL2-12-724-s005.xlsx-Sheet1-Unnamed_37

Genes (80): CAMK2N1, PLA2G2D, SZRD1, PLA2G5, PLA2G2F, AKR7L, PLA2G2C, EPHA2, UQCRHL, CROCC, MFAP2, HSPB7, SPEN, PADI4, DNAJC16, CTRC, EFHD2, FAM43B, KIF17, CASP9, PADI2, SH2D5, MUL1, PLA2G2A, ATP13A2, HP1BP3, KLHDC7A, CLCNKA, PLEKHM2, ZBTB17, FHAD1, FBLIM1, NECAP2, ALDH4A1, TMEM51, ARHGEF19, PADI1, PINK1, SLC66A1, IFFO2, RNF186, UBXN10, CLCNKB, CELA2B, NBL1, FBXO42, AKR7A3, HTR6, DDI2, SDHB, NBPF1, TMEM82, AGMAT, MRTO4, PAX7, TAS1R2, CPLANE2, PADI6, AKR7A2, PADI3, OTUD3, EMC1, RCC2, CDA, UBR4, CELA2A, SLC25A34, DDOST, EIF4G3, CAPZB, PLA2G2E, ARHGEF10L, SPATA21, FAM131C, TMCO4, VWA5B1, KAZN, MICOS10, ACTL8, IGSF21
Column: MOL2-12-724-s005.xlsx-Sheet1-Unnamed_39

Genes (5): HSPB7, CLCNKA, FAM131C, CLCNKB, ZBTB17
Column: MOL2-12-724-s005.xlsx-Sheet1-Unnamed_40; MOL2-12-724-s005.xlsx-Sheet1-Unnamed_41

Genes (27): CLCNKB, PRDM2, ARHGEF19, AGMAT, FAM131C, PDPN, CASP9, DDI2, UQCRHL, CPLANE2, EFHD2, SLC25A34, ZBTB17, SPEN, KAZN, CELA2B, DNAJC16, CLCNKA, CTRC, CELA2A, PLEKHM2, EPHA2, TMEM82, TMEM51, HSPB7, FHAD1, FBLIM1
Column: MOL2-12-724-s005.xlsx-Sheet1-Unnamed_43

Genes (63): ERRFI1, RERE, HSPB7, NPHP4, KLHL21, TAS1R1, AGMAT, UQCRHL, THAP3, CAMTA1, UTS2, CHD5, KAZN, DDI2, PLEKHG5, FAM131C, SDHB, NECAP2, NBPF1, CLCNKA, SPATA21, TNFRSF9, CTRC, PHF13, PLEKHM2, ATP13A2, TNFRSF25, SPEN, DNAJC11, KCNAB2, DNAJC16, ACOT7, ICMT, HES2, CLCNKB, RNF207, CELA2B, VAMP3, FBLIM1, PARK7, CELA2A, SLC45A1, SLC25A34, CROCC, FBXO42, FHAD1, ARHGEF19, ZBTB48, CPLANE2, RPL22, MFAP2, TMEM51, EPHA2, EFHD2, HES3, CASP9, PER3, GPR153, ZBTB17, TMEM82, ESPN, NOL9, SZRD1
Column: MOL2-12-724-s005.xlsx-Sheet1-Unnamed_44

Genes (119): AGTRAP, PRAMEF10, AKR7L, KLHDC7A, FBLIM1, MRTO4, MICOS10, CLCNKA, UQCRHL, PRAMEF8, ARHGEF19, HTR6, MASP2, PADI6, CPLANE2, PRAMEF5, DDI2, FHAD1, CLCNKB, PLEKHM2, PLA2G2D, PLA2G5, PLA2G2E, PLA2G2C, PRAMEF7, PLOD1, FBXO6, DISP3, AADACL4, DHRS3, TMCO4, FBXO42, PRAMEF14, MTOR, PRAMEF13, FBXO2, AGMAT, NPPB, CIROZ, PRAMEF12, RNF186, PRAMEF11, ARHGEF10L, SLC66A1, TMEM51, SPATA21, MFN2, SPEN, FAM131C, EXOSC10, NBPF1, PRAMEF17, CELA2A, EPHA2, FBXO44, CASP9, CLCN6, PRAMEF4, PRAMEF20, TNFRSF1B, KAZN, AKR7A3, AKR7A2, ALDH4A1, KIAA2013, CROCC, PADI1, EFHD2, PRAMEF15, CFAP107, TMEM82, PRAMEF6, ZBTB17, DRAXIN, PRAMEF22, SDHB, PRDM2, UBIAD1, MIIP, SRM, CELA2B, SZRD1, PADI3, PADI4, IGSF21, PADI2, EMC1, CTRC, DNAJC16, AADACL3, PLA2G2F, OTUD3, TARDBP, PRAMEF2, TNFRSF8, MFAP2, PRAMEF9, ACTL8, HSPB7, ANGPTL7, UBR4, PRAMEF18, NECAP2, SLC25A34, PLA2G2A, PRAMEF1, HNRNPCL1, TAS1R2, NPPA, NBL1, MTHFR, RCC2, IFFO2, MAD2L2, PAX7, PDPN, ATP13A2, CAPZB, VPS13D
Column: MOL2-12-724-s005.xlsx-Sheet1-Unnamed_45

Genes (25): TMEM82, SLC25A34, PLEKHM2, CELA2A, UQCRHL, CASP9, EPHA2, SZRD1, NECAP2, EFHD2, CLCNKA, FHAD1, CELA2B, HSPB7, SPEN, FBLIM1, ZBTB17, SPATA21, TMEM51, CTRC, ARHGEF19, CLCNKB, DDI2, FAM131C, FBXO42
Column: MOL2-12-724-s005.xlsx-Sheet1-Unnamed_46; MOL2-12-724-s005.xlsx-Sheet1-Unnamed_47

Genes (39): FBXO42, HSPB7, DDI2, CLCNKB, PADI4, PLEKHM2, FHAD1, AGMAT, PADI6, PADI2, CPLANE2, SZRD1, CELA2A, SPATA21, CROCC, ARHGEF19, NBPF1, CELA2B, TMEM82, EFHD2, UQCRHL, EPHA2, MFAP2, NECAP2, SPEN, SDHB, PADI3, CLCNKA, FBLIM1, CASP9, PADI1, ZBTB17, RCC2, DNAJC16, CTRC, SLC25A34, FAM131C, TMEM51, ATP13A2
Column: MOL2-12-724-s005.xlsx-Sheet1-Unnamed_49

Genes (208): RHCE, TMEM200B, WDTC1, STMN1, ATP13A2, UBXN10, SELENON, LIN28A, MECR, PLA2G2A, TRNAU1AP, RHD, PLEKHM2, PPP1R8, PINK1, GALE, FAM76A, NIPAL3, YTHDF2, LUZP1, C1QB, NBPF1, AGMAT, MICOS10, PAFAH2, CDA, CPLANE2, SRSF10, TAS1R2, MACO1, ZBTB17, PLA2G2E, RUNX3, XKR8, PIGV, DHDDS, EIF4G3, EPHA2, HSPG2, PADI1, HTR1D, IFNLR1, NBPF3, C1QC, HSPB7, MYOM3, KLHDC7A, SRRM1, NECAP2, STX12, FBLIM1, PLA2G2C, ALDH4A1, HTR6, HP1BP3, RNF186, LDLRAD2, PLA2G2D, E2F2, EXTL1, TMCO4, SPATA21, SLC66A1, GPATCH3, KDF1, MUL1, MAN1C1, THEMIS2, EMC1, KAZN, SESN2, PAX7, ZNF593, MRTO4, ATP5IF1, SFN, STPG1, RSRP1, DDOST, TRNP1, PDIK1L, RAB42, KDM1A, CNKSR1, PAQR7, SLC9A1, ZNF436, FAM43B, PITHD1, SLC30A2, FCN3, RPA2, ZDHHC18, OPRD1, WASF2, CELA3A, WNT4, GPR3, ASAP3, NUDC, UQCRHL, GRHL3, AUNIP, PADI2, CD164L2, TMEM51, HMGN2, GPN2, CDC42, CD52, CTRC, IGSF21, MFAP2, ELOA, ZBTB40, IFI6, CASP9, RCAN3, SZRD1, NCMAP, ZNF683, CAMK2N1, NBL1, CLIC4, PHACTR4, SPEN, CLCNKB, EPHB2, ECE1, TCEA3, VWA5B1, PADI4, CLCNKA, IL22RA1, EFHD2, PADI3, SYF2, PRDM2, SH3BGRL3, DNAJC16, RAP1GAP, OTUD3, RCC2, DDI2, RPS6KA1, SLC25A34, ARID1A, PNRC2, ID3, LDLRAP1, TMEM50A, TRIM63, AKR7A2, SRSF4, MTFR1L, HMGCL, LYPLA2, FHAD1, USP48, CATSPER4, ALPL, SH2D5, CELA2B, AKR7L, FBXO42, DNAJC8, RPL11, IFFO2, UBR4, PTAFR, RCC1, FAM131C, PLA2G2F, TMEM82, NR0B2, FUCA1, ARHGEF10L, EYA3, HNRNPR, CELA2A, CEP85, ARHGEF19, SMPDL3B, TMEM222, ACTL8, KIF17, EPB41, PLA2G5, CAPZB, TAF12, FGR, TENT5B, MED18, SYTL1, CELA3B, GMEB1, PADI6, CRYBG2, UBXN11, MAP3K6, AHDC1, SDHB, FAM110D, EPHA8, AKR7A3, CNR2, CROCC, C1QA
Column: MOL2-12-724-s005.xlsx-Sheet1-Unnamed_51

Genes (138): ENO1, SPEN, PGD, CASP9, DDI2, PRAMEF9, DNAJC16, KLHL21, UBE4B, MIIP, ESPN, KIAA2013, RERE, ACOT7, AGMAT, UBIAD1, DISP3, KIF1B, ICMT, SLC45A1, CEP104, PRAMEF7, SRM, C1orf174, ARHGEF16, CLSTN1, SZRD1, DFFB, EPHA2, PLOD1, EFHD2, CTRC, CA6, HES2, NPPA, DFFA, FBXO6, ANGPTL7, PDPN, FBXO2, THAP3, SLC2A5, RPL22, UTS2, ARHGEF19, PRAMEF17, HES3, CPLANE2, PLEKHM2, AADACL4, TNFRSF25, TARDBP, CELA2B, PLEKHG5, EXOSC10, SPSB1, PER3, TMEM51, PRAMEF8, CFAP107, GPR153, DHRS3, TMEM82, FAM131C, MASP2, PADI4, TNFRSF1B, PRAMEF12, PRAMEF18, WRAP73, TPRG1L, PADI3, LRRC47, DRAXIN, ARHGEF10L, NPPB, VPS13D, RNF207, DNAJC11, VAMP3, PRAMEF20, PEX14, TP73, CORT, UQCRHL, MTHFR, ZBTB48, TMEM201, MFN2, ACTL8, PRAMEF1, AJAP1, RBP7, HSPB7, CAMTA1, TNFRSF8, NOL9, PADI6, CIROZ, RCC2, CASZ1, AADACL3, GPR157, TAS1R1, PHF13, ZBTB17, H6PD, PADI2, PRAMEF13, FHAD1, FBXO42, CCDC27, ERRFI1, AGTRAP, SPATA21, LZIC, PRDM16, PRAMEF15, NPHP4, PARK7, SLC25A34, CLCN6, FBXO44, FBLIM1, NMNAT1, SLC2A7, KAZN, PADI1, PIK3CD, NECAP2, PRDM2, CTNNBIP1, CHD5, KCNAB2, TNFRSF9, CELA2A, MAD2L2, MEGF6
Column: MOL2-12-724-s005.xlsx-Sheet1-Unnamed_52

Genes (34): HSPB7, NECAP2, EPHA2, KAZN, SPATA21, ARHGEF19, SLC25A34, ARHGEF10L, DDI2, CTRC, EFHD2, CASP9, ACTL8, PADI4, RCC2, SZRD1, FHAD1, CELA2A, FAM131C, CELA2B, PADI1, ZBTB17, CPLANE2, UQCRHL, TMEM51, AGMAT, TMEM82, PADI3, FBLIM1, PLEKHM2, FBXO42, DNAJC16, SPEN, PADI6
Column: MOL2-12-724-s005.xlsx-Sheet1-Unnamed_53

Genes (9): UQCRHL, TMEM82, HSPB7, CLCNKA, PLEKHM2, EPHA2, FAM131C, SLC25A34, FBLIM1
Column: MOL2-12-724-s005.xlsx-Sheet1-Unnamed_55

Genes (104): CAMK2N1, TAS1R2, ALDH4A1, SPATA21, HTR6, LYPLA2, PLA2G2E, C1QC, E2F2, ID3, PADI4, HMGCL, KDM1A, PLA2G2A, PADI3, CLIC4, VWA5B1, PLA2G2D, ELOA, IL22RA1, PLA2G2C, NIPAL3, EMC1, USP48, C1QB, ARHGEF10L, RNF186, OTUD3, RCC2, RUNX3, HNRNPR, PINK1, PITHD1, ZNF436, IGSF21, MRTO4, GRHL3, UBR4, WNT4, TCEA3, FAM131C, UBXN10, RCAN3, PLA2G2F, CAPZB, ATP13A2, NBL1, AKR7A2, AKR7L, EPHA8, IFFO2, HSPG2, MYOM3, KIF17, KLHDC7A, ZBTB17, HTR1D, SDHB, EPHB2, NCMAP, AKR7A3, IFNLR1, PNRC2, C1QA, SRRM1, FAM43B, ASAP3, DDOST, EPHA2, SPEN, SH2D5, PAX7, GALE, ARHGEF19, CDA, CNR2, FBXO42, PADI1, ALPL, LDLRAD2, PADI2, NBPF3, STPG1, LUZP1, SZRD1, MUL1, SLC66A1, HSPB7, FUCA1, EIF4G3, CDC42, NECAP2, RAP1GAP, RPL11, CPLANE2, ECE1, PLA2G5, MICOS10, ZBTB40, TMCO4, HP1BP3, ACTL8, MFAP2, PADI6
Column: MOL2-12-724-s005.xlsx-Sheet1-Unnamed_57

Genes (40): SZRD1, EPHA2, ALDH4A1, SPATA21, CLCNKB, ACTL8, FAM131C, HSPB7, SPEN, PADI3, DDI2, ARHGEF19, IFFO2, ATP13A2, SLC25A34, UQCRHL, ZBTB17, IGSF21, FBXO42, PADI2, MFAP2, KLHDC7A, PADI1, CROCC, NBPF1, TAS1R2, SDHB, PADI4, CASP9, TMEM82, PAX7, AGMAT, CLCNKA, FBLIM1, RCC2, PADI6, PLEKHM2, CPLANE2, ARHGEF10L, NECAP2
Column: MOL2-12-724-s005.xlsx-Sheet1-Unnamed_58

Genes (26): SPATA21, SZRD1, FBXO42, KLHDC7A, ATP13A2, SDHB, IGSF21, SPEN, PADI1, ALDH4A1, TAS1R2, PADI2, RCC2, PADI6, ARHGEF19, PADI3, MFAP2, FAM131C, PADI4, HSPB7, CPLANE2, NECAP2, IFFO2, ARHGEF10L, ZBTB17, EPHA2
Column: MOL2-12-724-s005.xlsx-Sheet1-Unnamed_59

Genes (27): FBXO42, UQCRHL, SPEN, SLC25A34, DNAJC16, FAM131C, CTRC, ARHGEF19, DDI2, CPLANE2, EFHD2, EPHA2, NECAP2, PLEKHM2, TMEM51, SPATA21, HSPB7, TMEM82, CELA2A, CLCNKB, FBLIM1, CASP9, CELA2B, ZBTB17, FHAD1, CLCNKA, SZRD1
Column: MOL2-12-724-s005.xlsx-Sheet1-Unnamed_61

Genes (83): ROR1, HFE, ECM2, PMAIP1, PALM2AKAP2, MSN, ITGB8, APLF, CDC20, GBP4, UPP1, CXCL3, MAP3K20, ANTXR1, ACSL4, BATF3, HSPBAP1, FSCN1, IL1RAP, LYN, KIRREL1, LAMP3, USP28, KIAA1549L, IGF2BP3, TLR3, MAML2, HOXA1, MFGE8, OAF, CEBPD, KHDC1, AKR1C1, FYN, WFDC2, TRDMT1, PPARA, STAC, ADAM17, NFIL3, FZD2, ANKH, LPCAT4, ANXA1, AKR1B1, OR13C5, CAV2, SLC25A37, GLIPR2, UBASH3B, ETS1, ARHGAP21, RIN3, FANCE, MICALL1, DPP4, CCDC82, OGFRL1, EIF5A2, GNB5, AKT3, SPEG, PIM1, FAM171A1, SH3KBP1, DPYSL2, MAP4K4, SP4, FMNL2, OPTN, ATP2B4, SPTBN1, PHLDA1, APOL6, SLC16A1, CAV1, JAG1, ZNF438, INPP1, SH3TC2, PLSCR2, CSF1, GAS1
Column: MOL2-12-724-s007.xlsx-Sheet1-Unnamed_2
Caption: at PCC cutoffs of ≥ 0.6 and ≤ −0.6, respectively (P < 0.001; Table **S4**)  Table S4. List of SRARP‐signature genes based on Pearson correlation coefficient (PCC) values of >0.6 or <−0.6 (P < 0.001) with SRARP expression in breast cancer  Click here for additional data file

Genes (267): ZMYND12, SMG6, CCDC170, CCDC14, HSPA5, UBA7, PGR, TBC1D9, ECI1, BICRA, NME3, GSTM2, ACOT4, IFT140, DALRD3, LONRF2, VPS33A, CDC5L, PRAG1, TRIM3, CCL17, IGFN1, SBF1, TRAFD1, SPDEF, IL13RA2, RCE1, TSPAN1, FAR1, LRGUK, PHYHD1, MSH3, DACH1, MLPH, CFAP70, HOXA9, RABEP1, DNALI1, SPINK4, GATA2, KDM4B, WNK4, SCUBE2, PCP2, GATA3, QTRT1, SYT17, NSUN7, RAMP1, ARRB1, RETNLB, B4GALT1, LRIG1, FAM234B, FAM174B, ZNF311, NPAS2, VWA5B2, TTC6, SP140L, AFF3, SKAP1, MCCC2, TRPM4, ABCC8, FOXA1, CREB3L4, SMIM24, TTC36, ADGB, CSAD, NEURL1, IFT25, CA12, STARD10, STRA6, SRARP, NCF1, TTC12, USE1, GPR160, IQSEC3, DNAJC12, BAIAP3, THAP3, PGAP2, KCNK15, RAB40C, CELA1, SYTL2, GPD1L, CCDC187, INSYN2A, ADRA2A, PPP1R36, CPEB2, LZTS1, SHFL, SAFB2, KLHL9, SYTL4, ADCY9, SLC67A1, BRF1, LZTS2, IQGAP2, SLC44A4, CITED2, AR, NUP88, FRS2, APOA2, CCDC24, NOX5, ZMIZ2, KHNYN, NAT1, TEX14, SLC2A4RG, NOSTRIN, GALNT17, RHCE, DMP1, CHLSN, GREB1, ZNF7, SLC7A8, LRFN4, RAB17, TFF1, WDR90, TBX6, PRRT1, SPRN, ZBTB42, RIPK3, GFRA1, ACADSB, ZNF703, COL24A1, GORAB, PITX3, ESR1, ZNF552, HSH2D, BRINP2, SFXN4, NAT2, LRRC45, C9orf152, TNNI1, INPP4B, MVB12A, PTOV1, BMP4, TMEFF2, AGR3, MACIR, PCSK4, TFPI2, SEMA3G, THSD4, IL13, CYBB, APBA1, LOXHD1, FLNB, ZNF92, AGR2, SLC35E4, FAM241A, SLC25A45, RASSF1, TRIM74, EGR3, MAGED2, MINDY1, ERICH3, IGFALS, TMEM178A, DHRS2, KMT2A, ARMH1, TSHR, GSTT2B, RFX6, ZNF696, NPNT, ANKS1B, SULT1C2, ADARB1, ARHGEF11, NUDT6, ZNF219, MAST4, ABAT, MMEL1, SPAG17, GRIPAP1, RAMP3, CCDC30, DIO1, MYO9A, ERBB4, SORL1, KCNJ11, SDK2, RNF207, CAPN8, YPEL3, ZBTB3, SLC7A1, TMEM129, CRIP1, LRBA, TSPAN13, IER3, SRPX2, DEGS2, GAMT, MRTFB, EFHC1, SIDT1, CAPN3, NOVA1, ADARB2, TFF3, TCEA3, FSIP1, LRP2, NR2E3, FBP1, XBP1, NAGLU, ELAPOR2, GLOD5, ZMAT1, CCDC74B, HSPB9, ZNF230, EVL, PRR15, MPPED2, ANXA6, PPM1A, PYROXD2, CACNA1D, LMAN1, FCAR, ANXA9, TTYH2, MAPT, ATRNL1, CXXC5, GATA4, GRAP, SERHL2, PLGLB1, TYW3, IQCK, KLHL26, LAMB2, BBOF1, SLC5A12, STXBP6, TELO2, TCEAL1
Column: MOL2-12-724-s009.xlsx-Breast_Cancer-Unnamed_1
Caption: and prostate cancers using the average linkage hierarchical clustering as explained in methods (Table **S6**)  Table S6. List of SRARP‐co‐expressed genes in breast and prostate cancers based on the correlation values of >0.6 (P ≤ 0.0001) derived from the average linkage hierarchical clustering  Click here for additional data file

Genes (223): DCTD, ESRP1, GPR180, GID8, RRM2B, PPM1B, RNF11, IBTK, SOCS5, ZBTB11, SETD7, HMGCR, C18orf32, YWHAG, H3-3B, S100PBP, ARHGEF26, LRATD2, FGL1, DNAJB9, INSIG2, RRM2, TANC1, HMMR, C12orf76, UGCG, CYC1, UBL3, IMPA1, NIPSNAP3A, PRKAR2B, HK2, GLYATL1, FNBP1L, HBP1, PROSER1, AFTPH, ZC3HAV1, PRPF39, LRRC1, MAL2, SLC35A2, SNW1, ARF4, THAP5, OSGIN2, EIF1AD, ODC1, MCFD2, SEC63, RAB1A, TPD52, ACSM1, ATP6AP2, RCHY1, SRARP, CD164, ATPSCKMT, RAB10, KLK15, SEPHS2, RAB18, PNN, SLBP, RAB21, EAF1, CALU, PFDN4, CENPU, MINPP1, THSD1, C14orf119, ARHGEF5, MORF4L1, RMDN3, PPP1R26, SRPK1, EIF1AX, EIF2AK3, STAU1, ZHX1, CERT1, MRPL33, ITGB1, LUZP2, TRAM1, NR2F2, TMEM165, IL17RB, MLEC, SPIN1, RNF6, CDK1, DNAJA2, FMO5, CCDC117, NCKAP1, SURF4, CREB3L1, ARL2BP, URB2, SLCO3A1, TMEM167A, MATR3, ZNF304, SLC19A2, WDR45B, LIN7C, AGTPBP1, ALDH3B2, NUDT4, BET1, PPAT, TMEM126B, DCAF12, FOXJ3, ZBED4, FBXL14, CAB39, SLC30A5, TOP2A, NUSAP1, MIPEP, MTDH, NUP58, XPO1, SEC23A, CDO1, KCNQ2, LONRF2, MZT1, RHEB, TMOD3, RPS6KB1, EXD2, TENT4B, PATL1, POLR2K, UBE2D1, SLC39A14, SV2C, DIS3, KIAA0232, PNPLA8, DLX1, MED28, DLX2, RC3H1, RHOQ, CDC42SE1, RNF146, TMEM132A, ZFC3H1, CANX, FAM8A1, CHORDC1, GBE1, STRN3, ATP2A2, E2F5, STYX, UHMK1, ZDHHC17, IRF2BP2, NEK7, NAA50, ARL5A, COPS5, SLC7A8, PLEKHF2, PTP4A3, TRAF3, MYLIP, RPRD1B, MAPK14, PTGES3, CLDN12, BIRC6, FBXW11, BIRC5, RAN, MOB4, ANKS1A, STK3, COX18, UBP1, OGT, HSPH1, PDLIM5, PDHX, TMEM9B, NR2C2, TVP23B, PPP4R2, RANBP2, ZNF577, NUFIP2, KIAA1191, PDPK1, CLIC4, AVPR1A, CSPP1, PLEKHS1, TBX1, FBXW2, SPCS3, SYPL1, TAF7, SUMO2, IFT20, PAXIP1, RSRC2, MAP3K7, CHPT1, RNF149, CATSPERB, LPAR3, ATG2B, CPSF6, OPN3, FBXO9, PPP1R15B, G3BP1
Column: MOL2-12-724-s009.xlsx-Prostate_Cancer-Unnamed_1

Paper: PMC5928383 (part 2 of 2)
